Paper: PMC13589130
Source: Rummagene, which extracts columns of genes from supplementary tables. Genes are given as human symbols even where the study used another organism, and not in the table's order.

Column: mmc2.xlsx-Table_S1-Table_S1_qPCR_primers_for_the_6_genes
Genes (7): MBOAT2 DHCR7 SQLE GPAM AGPAT2 SCD GAPDH
